Source: Rummagene, which extracts columns of genes from supplementary tables. Genes are given as human symbols even where the study used another organism, and not in the table's order.

Genes (5): IL10, IL17A, IL6, TNFRSF11B, TNFSF11
Column: v1.xml-Table_A1-Cytokine

Paper: PMC13510982
